Paper: PMC10121712 (part 20 of 38)
Source: Rummagene, which extracts columns of genes from supplementary tables. Genes are given as human symbols even where the study used another organism, and not in the table's order.

Column: 41467_2023_37437_MOESM11_ESM.xlsx-Oligodendrocytes_1_5-Unnamed_0
Caption: compared to all other cell states in the same cell type (Supplementary Datasets 7, **8**)  Supplementary Dataset 8
Genes (2329): A2M AAMDC AASS ABCA10 ABCA2 ABCA6 ABCA8 ABCB9 ABCG1 ABHD17B ABHD2 ABI1 ABI3BP ABLIM2 ABLIM3 ABTB2 ACAA2 ACACB ACADSB ACAP2 ACSBG2 ACSL4 ACSS1 ACSS2 ACTB ACTG1 ACTN2 ACTR1B ACVR1 ACVR1C ADAM10 ADAM12 ADAM19 ADAM32 ADAM9 ADAMTS12 ADAMTS16 ADAMTS18 ADAMTS19 ADAMTS4 ADAMTS7 ADAMTS8 ADAMTSL3 ADAP1 ADCY3 ADD1 ADD3 ADGRE3 ADGRE5 ADGRG1 ADGRL3 ADHFE1 ADI1 ADIPOR2 ADK ADORA1 ADPRM ADSS1 ADSS2 AEN AFF3 AFMID AGBL3 AGGF1 AGMO AGPAT4 AGT AGTPBP1 AGTRAP AHR AIF1L AIG1 AK4 AK8 AKAP19 AKAP6 AKR1A1 AKR1B1 ALDH18A1 ALDH1A2 ALDH2 ALDH6A1 ALDH7A1 ALDH8A1 ALG11 ALKBH4 AMD1 AMER2 AMOTL2 AMPD3 AMY2B AMZ1 ANAPC5 ANK2 ANKH ANKIB1 ANKMY1 ANKRD11 ANKRD12 ANKRD17 ANKRD18A ANKRD23 ANKRD28 ANKRD44 ANKRD6 ANKRD65 ANKUB1 ANKZF1 ANLN ANO2 ANO4 ANO6 ANO7 ANXA2 AOAH AOX1 AP5S1 APBA1 APC2 APLP1 APOD APOLD1 APOO ARAP2 ARB2A ARGLU1 ARHGAP1 ARHGAP12 ARHGAP21 ARHGAP22 ARHGAP26 ARHGAP30 ARHGAP32 ARHGAP5 ARHGDIA ARHGEF12 ARHGEF3 ARHGEF37 ARHGEF40 ARID5A ARID5B ARMC2 ARMC3 ARMCX4 ARPP21 ART3 ASAP1 ASAP3 ASB14 ASIC3 ASPA ASPHD1 ASTN1 ASTN2 ATF4 ATG13 ATG14 ATG2A ATG4B ATL1 ATM ATOH8 ATP11A ATP13A3 ATP1A1 ATP1B3 ATP2B4 ATP5IF1 ATP6AP2 ATP6V0D2 ATP8A1 ATP8A2 AUH AZGP1 B3GALNT1 B3GAT1 B4GALNT4 B4GALT5 B4GAT1 BABAM2 BACE1 BACE2 BACH1 BACH2 BAG3 BAIAP2L2 BARD1 BAZ1A BAZ2B BBOF1 BCAR1 BCAR3 BCAS1 BCAS3 BCAT1 BCAT2 BCKDHB BCL11B BCL2L14 BCL2L2 BCL7A BCO2 BDNF BEAN1 BEX2 BEX3 BEX4 BIN3 BIRC2 BIRC3 BIRC6 BMERB1 BNIP3L BOK BORA BRCA1 BRCA2 BRI3BP BRINP2 BRMS1L BRSK2 BST1 BTBD16 BTBD17 BTBD3 BTBD8 BTBD9 BTD BTG2 BTRC C11orf65 C11orf96 C12orf56 C13orf46 C15orf40 C16orf89 C16orf95 C17orf67 C18orf54 C19orf18 C1GALT1 C2orf72 C2orf76 C3orf18 C5 C5orf34 C9orf153 C9orf85 CA13 CA14 CA2 CABCOCO1 CACNA1B CACUL1 CADM2 CADM4 CALD1 CAMK2D CAMKV CAMSAP2 CAND2 CAPN1 CAPN2 CAPZB CARHSP1 CARNS1 CASD1 CATSPERT CAVIN4 CBARP CBFA2T2 CBFB CBR1 CBX3 CBX7 CC2D2B CCDC102B CCDC112 CCDC137 CCDC146 CCDC152 CCDC163 CCDC171 CCDC180 CCDC186 CCDC3 CCDC7 CCDC71L CCDC85A CCNQ CCS CCSER1 CCSER2 CCT6A CD151 CD164 CD22 CD226 CD38 CD44 CD47 CD55 CD63 CD81 CD9 CDC16 CDC34 CDC42SE1 CDH11 CDH13 CDH2 CDH20 CDH23 CDH26 CDH3 CDH6 CDH8 CDK17 CDK18 CDK19 CDK5R2 CDK5RAP3 CDK6 CDKAL1 CDKL1 CDKL2 CDKL5 CDKN1C CDR2 CDV3 CEACAM1 CEBPZOS CECR2 CEL CELF1 CEMIP CENPQ CEP104 CEP128 CEP162 CEP170B CEP41 CEP43 CEP63 CEP72 CEP78 CEP85 CERCAM CERS2 CERS4 CETN3 CFAP46 CFAP53 CFAP69 CFAP92 CHADL CHAF1B CHD4 CHD7 CHD9 CHKA CHLSN CHORDC1 CHPT1 CHRNA4 CHST11 CHST15 CHTF18 CILK1 CIT CKB CKS1B CLASP2 CLCN4 CLDN20 CLDND1 CLIP2 CLMN CLMP CLSTN2 CLTC CLUL1 CMTM7 CNDP1 CNGA4 CNGB3 CNIH2 CNNM2 CNNM3 CNOT11 CNP CNPY1 CNTLN CNTN1 CNTN2 CNTNAP2 CNTNAP4 COBLL1 COG2 COG5 COL10A1 COL14A1 COL18A1 COL4A5 COL6A6 COL9A2 COLEC12 COLQ COMT COPE COQ10A COQ8A CORO1C COX15 COX19 CPB1 CPB2 CPD CPEB3 CPEB4 CPM CPOX CPPED1 CR1 CRB2 CREB3L4 CREBBP CREG1 CREM CRIM1 CRY1 CRYBG1 CRYL1 CRYM CSF1 CSMD1 CSMD2 CSMD3 CSNK1A1 CSNK1G3 CSRNP1 CSRNP3 CTBS CTNNA2 CTNNA3 CTNNAL1 CTNNBIP1 CTNND2 CTSF CTSL CTTNBP2 CTTNBP2NL CTXN1 CUL1 CUTA CXCR4 CYB561 CYB5D2 CYLD CYP2R1 CYP2U1 CYP3A5 CYP7B1 CYRIB DAAM2 DAB1 DACT3 DAPK2 DARS1 DBT DCAF13 DCBLD2 DCUN1D1 DDO DDOST DDRGK1 DDX11 DDX17 DDX5 DDX6 DDX60 DDX60L DECR2 DENND2A DENND4B DENND6B DEPDC1B DERA DGAT2 DGKG DGKH DGKI DGLUCY DHCR7 DHFR2 DHRS7 DIO1 DIP2A DIPK2A DISC1 DIXDC1 DLG1 DMAC2L DMBT1 DMD DNAH3 DNAJB2 DNAJB6 DNAJC1 DNAJC30 DNER DNHD1 DNM2 DNM3 DNMT3A DNTTIP2 DOCK1 DOCK2 DOCK7 DOCK9 DOT1L DPH7 DPP6 DPP7 DPY19L1 DPY19L3 DPYD DPYSL4 DPYSL5 DSCAML1 DST DTNA DUOX1 DUSP1 DUSP22 DUSP23 DUSP26 DUT DYNC1H1 DYNC1I1 DYNC2I2 DYNC2LI1 DYRK1A DYSF DZIP1 EAPP EARS2 EBNA1BP2 EBPL ECE1 ECHDC1 ECI2 EDEM2 EDIL3 EFCAB13 EFCAB6 EFHC1 EFHD1 EFL1 EFNA1 EGFR EGR1 EIF2B2 EIF2D EIF4A2 EIF4A3 EIF4G1 EIF4G3 EIF5A2 ELAPOR2 ELF2 ELK3 ELL2 ELMO1 ELN ELOVL7 EMC1 EMC10 EMC4 EMC7 EML1 EMP1 ENDOD1 ENG ENKUR ENO4 ENOSF1 ENOX1 ENPP2 ENPP4 ENPP5 ENPP6 ENTPD3 ENTPD7 EPB41 EPB41L1 EPB41L3 EPB41L4B EPCAM EPCIP EPDR1 EPG5 EPHA3 EPHB1 EPHX2 EPN2 EPS15 ERBB3 ERBB4 ERBIN ERC1 ERCC1 ERCC6L ERCC6L2 ERI3 ERMP1 ERP29 ERRFI1 ESR1 ESRRA ESRRG ETF1 ETS1 ETV4 ETV5 ETV6 EVI2A EVI5L EVL EWSR1 EXOC6B EXOSC1 EXOSC6 EXT1 EYA4 EYS EZH1 F3 FA2H FAAH FAM120B FAM124A FAM133A FAM13C FAM168A FAM169A FAM178B FAM184A FAM184B FAM185A FAM186A FAM193B FAM20C FAM217A FAM217B FAM222A FAM227B FAM228A FAM234A FAM53A FAM53C FAM81A FANCD2 FAR1 FARP2 FAT1 FAXDC2 FBXL13 FBXL17 FBXL18 FBXL20 FBXL7 FBXO25 FBXO6 FBXW7 FCHO1 FCHSD2 FDFT1 FECH FEZ2 FGD4 FGF22 FGFBP3 FGFR1 FGFR2 FGFRL1 FHIP1B FHIT FHOD3 FIGN FILIP1 FILIP1L FLNA FLNB FMN1 FMNL2 FMNL3 FN1 FN3K FNBP1 FNDC3A FNDC3B FNDC4 FNIP2 FOLH1 FOS FOXG1 FOXJ2 FOXRED2 FREM2 FREM3 FRK FRMD5 FRRS1L FSD1L FSIP2 FSTL5 FTCD FTCDNL1 FTL FUT9 FUZ FYB1 FZD5 FZD6 FZD9 G6PD GAA GAB1 GAB2 GABARAP GABRB1 GABRG3 GADD45A GADD45B GALC GALNT12 GALNT13 GALNT14 GALNT2 GALNT6 GALNT7 GAMT GAREM1 GARNL3 GAS6 GAS7 GATAD1 GATAD2B GBE1 GCA GCLC GCLM GCNT7 GDAP1 GDNF GEMIN2 GEN1 GFOD1 GGCX GIPR GJC2 GK5 GKAP1 GLCE GLDN GLE1 GLG1 GLI3 GLI4 GLIPR1L1 GLRA2 GLRA3 GLRB GLRX GLRX3 GLS GLUD1 GLUL GMDS GNA14 GNAI1 GNAI3 GNAQ GNB1 GNB4 GNG7 GNPTG GNS GOLGA1 GOLGA6L7 GOLGA8N GOLIM4 GOLM1 GOPC GPC1 GPD2 GPR137C GPR156 GPR158 GPR162 GPR62 GPR75-ASB3 GPR85 GPRC5B GPS1 GPSM2 GPT2 GRAMD1C GRB10 GREM1 GRIA3 GRIA4 GRID1 GRIK2 GRK3 GRK5 GSN GSTK1 GSTO2 GTF2H2 GTF2IRD1 GTF3C1 GTF3C5 GULP1 GVQW3 H2AJ H2BC15 HAP1 HAPLN2 HBS1L HCN2 HCN3 HDAC11 HDAC4 HDAC7 HDAC8 HEATR4 HELB HEMK2 HEPACAM HEPN1 HEXD HGS HHIP HHIPL1 HIP1 HIVEP3 HK2 HLA-B HLF HM13 HMCN1 HMGA1 HMGCS1 HNRNPA0 HNRNPA2B1 HNRNPC HNRNPH1 HP1BP3 HPN HPR HPRT1 HPS4 HS3ST5 HSD11B1 HSD17B12 HSDL2 HSP90AB1 HSPA12A HSPA2 HSPBAP1 HSPD1 HSPG2 HSPH1 HTR4 HUS1 HVCN1 HYCC1 HYDIN IARS1 IARS2 ID2 ID4 IDNK IFI44 IFIH1 IFIT2 IFNGR2 IFT172 IFT27 IFT46 IFT74 IFT88 IGF1R IGFBP2 IGFL4 IGSF21 IGSF8 IKZF2 IKZF4 IL10RB IL11RA IL1RAPL1 IL6R ILDR2 ILRUN INO80D INPP1 INPP5F INTU IP6K3 IPO8 IQCJ-SCHIP1 IQGAP1 IRAK2 ISG15 ISG20 ITFG2 ITGA2 ITGAE ITGB4 ITGB5 ITGB8 ITM2A ITM2B ITPKB ITPR2 ITPRID1 ITSN2 IVD IVNS1ABP IWS1 IZUMO4 JADE2 JAKMIP1 JAKMIP2 JAKMIP3 JAM3 JMJD1C JUNB KANK3 KANSL1L KANTR KAT7 KATNAL2 KATNB1 KATNIP KBTBD2 KBTBD7 KBTBD8 KCNA2 KCND3 KCNE4 KCNH1 KCNIP3 KCNIP4 KCNJ10 KCNJ2 KCNJ9 KCNK1 KCNMA1 KCNN3 KCNQ1 KCTD12 KCTD18 KCTD2 KDM4C KDM6B KDM7A KDSR KEL KHDC1 KHDRBS3 KIAA0930 KIAA1755 KICS2 KIDINS220 KIF13B KIF19 KIF1B KIF24 KIF3A KIF5B KIF5C KIF6 KIT KIZ KLF12 KLF15 KLF4 KLF6 KLHDC1 KLHDC2 KLHL11 KLHL24 KLHL28 KLHL3 KLHL32 KLHL4 KMT5C KNOP1 KREMEN1 L1CAM L2HGDH L3MBTL4 LACC1 LACTB2 LAMC1 LAMP1 LAMP2 LANCL1 LAPTM4A LARGE1 LARP7 LDB2 LDB3 LDLR LDLRAD3 LDLRAD4 LDLRAP1 LDOC1 LGALS3BP LGALS8 LGI3 LGI4 LGR5 LHFPL2 LHFPL6 LIG1 LIMCH1 LIMD1 LIN52 LIN9 LINC02210-CRHR1 LIPA LIPC LIPE LLGL1 LMF1 LMTK1 LNPK LONRF1 LONRF2 LPGAT1 LPP LRCH2 LRIG1 LRIG3 LRP1 LRP11 LRP1B LRP2 LRP2BP LRP4 LRP6 LRP8 LRRC1 LRRC17 LRRC4C LRRC63 LRRC75A LRRC8B LRRC9 LRRFIP2 LRRN1 LRRN2 LRRTM2 LRRTM4 LSAMP LSS LTO1 LUC7L LUC7L3 LURAP1 LYPD6 LYRM2 LYRM9 LYSMD2 LYVE1 LZTFL1 MACF1 MACIR MACROD1 MACROD2 MAD2L2 MADCAM1 MAEL MAFF MAG MAGEC3 MAGEH1 MAGI2 MAK MAL MAML2 MAML3 MAMLD1 MAN2A1 MAN2B2 MAP1B MAP2 MAP2K1 MAP2K3 MAP2K6 MAP3K21 MAP3K4 MAP3K7CL MAP4K4 MAP4K5 MAP7 MAP7D1 MAPK10 MAPK8IP1 MAPRE3 MAPT MARCHF1 MARCHF3 MARCHF8 MARCKSL1 MARCOL MARK1 MASP2 MAST2 MAST3 MAST4 MAT2B MAU2 MAVS MBD2 MBNL3 MBOAT2 MBP MBTPS2 MCCC1 MCF2 MCF2L2 MCOLN1 MCU MCUB MDGA1 MDGA2 ME1 MED11 MED29 MEF2A MEGF10 MEIG1 MEP1B MESD METRN MFHAS1 MFSD11 MFSD6 MGAT4A MGAT4B MGAT5B MGST2 MGST3 MICAL2 MICAL3 MID1IP1 MIDN MIEN1 MIGA1 MIPEP MKRN2OS MKS1 MLH3 MLLT3 MLLT6 MLX MLYCD MMAA MMAB MMP24OS MOAP1 MOBP MOCS1 MOG MON1B MPDZ MPI MPP1 MPP2 MPST MRM1 MRPL35 MRPL39 MRPL41 MRPL45 MRPS18C MRPS22 MRPS26 MRPS5 MRTFA MSH2 MSH3 MSI2 MSN MSRA MT-ATP6 MT-CO1 MT-CO2 MT-CO3 MT-ND2 MT-ND4 MT-ND4L MT1X MT2A MTA1 MTCH1 MTERF1 MTERF4 MTFR1 MTHFD1L MTMR10 MTRR MTURN MTUS1 MTX3 MUSK MVB12B MXI1 MYCN MYH11 MYH7B MYLK MYO16 MYO1E MYO5A MYO5B MYRF MYRIP N4BP1 N4BP2L2 NAALAD2 NACC2 NAGA NAGLU NAP1L1 NAP1L4 NAPEPLD NARF NASP NAV1 NAV2 NBPF1 NBR1 NCAPD3 NCBP3 NCKAP1 NCKAP5 NCOA2 NCOA6 NCOA7 NCS1 NDP NDRG2 NDUFA10 NDUFAF6 NDUFB11 NDUFS2 NDUFS7 NDUFS8 NDUFV1 NEDD4L NEDD9 NEK5 NEK7 NEK9 NEMP1 NEO1 NES NEURL1 NEURL1B NEURL2 NF1 NFAT5 NFATC1 NFE2L3 NFIA NFKB1 NFKB2 NGFR NHLH2 NHLRC3 NHSL1 NHSL2 NIBAN2 NID2 NINJ2 NINL NIPAL3 NIPBL NIPSNAP1 NIPSNAP2 NKAIN2 NKIRAS1 NKTR NLGN1 NLK NME9 NMNAT3 NMRAL1 NNMT NOCT NOL4L NOS1AP NOTCH1 NPAS3 NPC2 NPDC1 NPFFR1 NPIPB5 NPLOC4 NPRL3 NR4A2 NR6A1 NRBP2 NRCAM NRG2 NRG3 NRP2 NRXN1 NSMCE2 NT5DC1 NTRK2 NTRK3 NUB1 NUBP1 NUDCD1 NUDT12 NUDT16L1 NUMA1 NUP107 NUP133 NUP210L NUP43 NUS1 OAF OARD1 OAZ2 OBI1 OCLN ODF2L OGFR OIP5 OLIG1 OMG OPALIN OPCML OR7C1 OSBPL1A OSBPL3 OSBPL5 OSBPL8 OSCP1 OSGEPL1 OSGIN1 OTUD7A OXSR1 P2RX7 P3H2 PABIR2 PABPC5 PACC1 PACRG PACS1 PADI2 PAFAH1B3 PAG1 PAICS PAIP2B PAK2 PAK5 PALLD PALM PALM2AKAP2 PAN3 PAOX PAPOLA PAPPA2 PARD6B PARP1 PARP14 PARP8 PATZ1 PAXBP1 PBX3 PBX4 PCCB PCDH1 PCDH17 PCDH7 PCDH9 PCDHB12 PCDHB3 PCED1A PCGF3 PCGF5 PCSK6 PCYOX1 PCYOX1L PCYT2 PDCD1LG2 PDCD4 PDE1A PDE1B PDE1C PDE4B PDE4DIP PDE5A PDE6B PDE6C PDE7A PDE9A PDGFC PDIA2 PDIA5 PDK1 PDK4 PDLIM5 PDXDC1 PDZD2 PDZRN4 PEAK1 PELI2 PEX1 PEX11G PEX5L PFKFB3 PGAP1 PGAP3 PGAP4 PGM5 PGRMC1 PHACTR1 PHACTR2 PHACTR3 PHF1 PHF19 PHF24 PHF3 PHLDA1 PHLDB1 PHLPP1 PHPT1 PHYH PI16 PI4K2B PICALM PID1 PIDD1 PIEZO1 PIEZO2 PIGC PIGH PIGK PIGZ PIK3C2B PIK3IP1 PIM3 PIN4 PIP PIP4K2A PIP4K2C PIR PITPNC1 PIWIL4 PKD1L3 PKIA PKIG PLA2G6 PLAAT3 PLAG1 PLAGL1 PLCG2 PLCH2 PLCL2 PLD1 PLD2 PLD5 PLEKHA1 PLEKHH1 PLEKHH2 PLEKHM3 PLET1 PLIN3 PLLP PLP1 PLPP2 PLPP4 PLPPR5 PLS3 PLXNA1 PLXNC1 PMP2 PNKP PNPLA7 PNRC1 POGLUT3 POLA1 POLA2 POLD3 POLE2 POLR2F POLR2I POLR3A POMGNT1 POMGNT2 PON2 PP2D1 PPA1 PPA2 PPCDC PPDPF PPIL6 PPM1D PPM1E PPM1H PPM1K PPM1L PPOX PPP1R12A PPP1R14A PPP1R15A PPP1R16B PPP1R21 PPP1R3B PPP1R3E PPP1R3F PPP1R9B PPP2CB PPP2R2B PPP3CC PPRC1 PPT1 PRB2 PRELID2 PREP PREX2 PRH1 PRIM1 PRKCA PRKCSH PRKCZ PRKD1 PRKX PRMT3 PRNP PROCR PRPS2 PRR16 PRR18 PRRC1 PRUNE2 PSD2 PSD3 PSMD1 PSMD14 PSMD2 PSME4 PSRC1 PSTK PTBP2 PTBP3 PTDSS1 PTDSS2 PTGR1 PTH PTK2 PTPN11 PTPN12 PTPN13 PTPN4 PTPN9 PTPRE PTPRF PTPRJ PTPRM PTPRN2 PTPRS PUM3 PXDC1 PXDNL PXK PXN PYGL PYROXD2 QDPR R3HCC1 RAB11A RAB3IP RAB6A RAB6B RAB7A RABGGTA RAI14 RALGPS1 RALY RALYL RANBP1 RANBP17 RAP1A RAPGEF4 RAPGEF6 RARB RASA2 RASA3 RASAL1 RASAL2 RASGEF1C RASGRF1 RASGRF2 RASGRP1 RASSF2 RASSF3 RASSF4 RASSF5 RASSF8 RB1 RBFOX1 RBL2 RBM4B RBSN RDH14 REEP4 RELA RELB REPS2 RFLNA RFT1 RFX3 RGCC RGL2 RGS12 RGS17 RGS20 RGS5 RGS7 RHBDL2 RHBDL3 RHD RHOBTB3 RHOC RHOQ RILPL1 RILPL2 RIMBP2 RIMKLA RIMS2 RNASE1 RNASEH2B RNASEL RNF126 RNF13 RNF130 RNF141 RNF152 RNF157 RNF170 RNF216 RNF220 RNF24 RNF7 RNPC3 ROBO1 ROR1 RPA1 RPA3 RPGR RPS20 RPS6KA2 RPS6KA3 RPS6KA5 RPS6KC1 RPTOR RPUSD2 RRBP1 RRM1 RRP8 RSBN1 RSPH3 RSRP1 RTKN RTN1 RTN2 RTN3 RUNX2 RXRA RXYLT1 RYBP RYR2 S100A6 S1PR5 SAC3D1 SACS SALL1 SAMD12 SAMD4A SAMHD1 SAP30 SARAF SATB2 SAV1 SAXO4 SAXO6 SCAMP5 SCAPER SCARB1 SCARF2 SCCPDH SCD SCFD2 SCG5 SCLT1 SCN9A SCRG1 SCUBE3 SDCCAG8 SEC24D SEC61A2 SECISBP2L SELENBP1 SELENOM SELENOP SEMA3A SEMA3B SEMA3C SEMA4B SEMA4D SEPSECS SEPTIN4 SEPTIN7 SEPTIN9 SERHL2 SERINC1 SERP1 SERPINB1 SERPINB9 SERPINE1 SERPINE2 SERPINI1 SESN2 SESN3 SETD2 SETD7 SF3B2 SFRP1 SGCB SGCZ SGK1 SGK2 SGK3 SGMS1 SGMS2 SH2B2 SH3BGR SH3BGRL2 SH3BGRL3 SH3BP5 SH3GL3 SH3KBP1 SH3PXD2B SH3RF1 SH3TC2 SHANK2 SHANK3 SHC2 SHISA7 SHOC1 SHROOM1 SHROOM4 SIAE SIK3 SIM2 SIPA1L1 SIPA1L2 SIRT3 SLC12A1 SLC12A4 SLC12A6 SLC13A3 SLC16A3 SLC17A7 SLC22A17 SLC23A2 SLC24A2 SLC25A13 SLC25A28 SLC25A29 SLC25A48 SLC26A5 SLC27A6 SLC29A3 SLC2A13 SLC2A2 SLC2A5 SLC31A2 SLC35B3 SLC35F1 SLC35F3 SLC35F4 SLC35H1 SLC38A1 SLC39A1 SLC39A11 SLC39A12 SLC3A1 SLC3A2 SLC41A2 SLC44A2 SLC44A5 SLC47A2 SLC49A4 SLC4A8 SLC4A9 SLC5A11 SLC66A2 SLC67A1 SLC67A2 SLC6A1 SLC6A6 SLC6A8 SLC7A14 SLC7A5 SLC8A3 SLC8B1 SLC9A9 SLC9B2 SLCO1A2 SLCO1B1 SLCO3A1 SLF2 SLFN5 SLIT2 SMAD9 SMAP1 SMAP2 SMG9 SMIM14 SMIM29 SMIM35 SMS SMURF1 SNAI3 SNAP25 SNCA SNED1 SNPH SNRNP25 SNRNP27 SNX24 SNX25 SOAT1 SOD3 SORCS2 SORL1 SORT1 SOX10 SOX2 SOX5 SOX8 SPARC SPARCL1 SPART SPATA1 SPATA22 SPATA2L SPATA6 SPATS2L SPDL1 SPDYE1 SPDYE2 SPDYE3 SPIN1 SPIN2B SPINT2 SPMIP10 SPNS2 SPOCK3 SPP1 SPPL2A SPRED1 SPRED2 SPRED3 SPRY2 SPRYD7 SPSB1 SPSB3 SPTB SQLE SQSTM1 SRCAP SREBF1 SRGAP1 SRGAP2 SRGAP2B SRGAP2C SRGAP3 SRPK2 SRPRB SRRM1 SRSF12 SRSF5 SSBP3 SSR1 ST3GAL1 ST3GAL6 ST8SIA3 ST8SIA5 STAG2 STAG3 STAMBP STAP2 STARD13 STARD3 STARD5 STARD9 STAT2 STAT5A STAT5B STK40 STKLD1 STMN1 STMN4 STOX2 STRN STX19 STX7 SUB1 SUGCT SUN2 SUOX SUPT3H SV2B SV2C SVIP SYCE2 SYCP2 SYCP2L SYNGR2 SYPL1 SYT1 SYT11 SYT14 SYT16 SYT4 SYT9 TAB1 TAC4 TACR1 TADA2B TAF1 TAF3 TAF4B TAF8 TAGLN TAGLN2 TANC1 TANC2 TARS3 TAS1R1 TATDN3 TAX1BP3 TBC1D12 TBC1D13 TBC1D14 TBC1D2 TBC1D22A TBC1D4 TBC1D8B TBCA TBL1XR1 TBL2 TBP TCAIM TCEAL7 TCF12 TCF19 TCF7 TCF7L2 TCFL5 TCHP TCP11L2 TECPR2 TECR TEF TERF1 TESK2 TET1 TEX9 TF TFAP2E TFAP4 TFDP2 TFEB TGFB2 TGOLN2 THAP9 THBS2 THBS4 THEM4 THEMIS THEMIS2 THRA THSD7B TIAL1 TIAM1 TIMCC TIMP1 TIMP2 TJAP1 TKFC TKT TLE1 TLE2 TLK1 TLL2 TLR1 TM7SF2 TMC4 TMC6 TMC7 TMC8 TMCC2 TMED10 TMED7-TICAM2 TMEM106B TMEM117 TMEM123 TMEM128 TMEM131 TMEM131L TMEM140 TMEM144 TMEM14A TMEM151A TMEM156 TMEM158 TMEM161B TMEM167A TMEM178B TMEM196 TMEM201 TMEM209 TMEM220 TMEM232 TMEM244 TMEM26 TMEM273 TMEM278 TMEM33 TMEM47 TMEM50A TMEM53 TMEM59 TMEM63A TMEM98 TMOD1 TMOD2 TMPRSS5 TMSB10 TMSB4X TMTC2 TMTC4 TMX1 TMX4 TNFRSF12A TNKS TNPO1 TNS1 TNS2 TNS3 TOB1 TOB2 TOM1 TOM1L1 TOM1L2 TOR1AIP1 TP53TG5 TPCN2 TPD52 TPM1 TPM3 TPPP TPPP3 TPRN TRAF3 TRAFD1 TRAK1 TRAPPC10 TRAPPC11 TRAPPC13 TRHDE TRIB2 TRIM2 TRIM23 TRIM3 TRIM44 TRIM46 TRIM61 TRIM62 TRIM9 TRIO TRIT1 TRMT10B TRNAU1AP TRPC5 TRPM2 TRPM6 TRPS1 TRPV1 TRPV5 TRUB2 TSC22D1 TSC22D2 TSGA10 TSLIG3B TSPAN15 TSPAN19 TSPAN3 TSPO TTC12 TTC23L TTC27 TTC38 TTC39B TTC6 TTC7A TTLL11 TTLL12 TTLL3 TTLL7 TTYH1 TTYH2 TUBA1B TUBB TUBB4A TUBB4B TULP4 TXN TXNDC16 TXNRD1 TYMS TZMP1 UACA UBALD2 UBASH3B UBC UBE2E2 UBE2K UBE2L3 UBE3B UBE3C UBL3 UBR1 UBTD1 UCHL1 UGCG UHRF1 UHRF2 ULK1 ULK2 UNC13C UNC5B UPF3A UQCRHL URGCP UROS USH1C USP13 USP31 USP32 UST VAMP3 VCP VDAC1 VGLL4 VIPAS39 VIPR1 VLDLR VMP1 VPS13A VPS13B VRK1 VRK2 VSIG10 VSIR VSTM2B VTI1A VWA1 WASF1 WASHC1 WBP2NL WDFY3 WDHD1 WDR4 WDR5 WDR53 WDR88 WIPF1 WWC2 WWC3 WWOX XKR6 XKR9 XPA XPO4 XRCC3 XYLT2 YAE1 YAF2 YBEY YPEL2 YWHAG ZBED11 ZBED3 ZBED5 ZBED8 ZBTB16 ZBTB2 ZBTB24 ZBTB37 ZBTB38 ZC2HC1C ZC3H12B ZC3H6 ZC3HAV1 ZCCHC17 ZCCHC24 ZCWPW1 ZDHHC11 ZDHHC11B ZDHHC14 ZDHHC17 ZDHHC21 ZDHHC22 ZDHHC24 ZER1 ZFAND3 ZFP14 ZFP2 ZFP36 ZFP37 ZFP57 ZFP64 ZFPL1 ZFPM2 ZFYVE28 ZHX2 ZIC1 ZKSCAN1 ZKSCAN4 ZMAT1 ZMIZ1 ZMYM2 ZMYND11 ZNF138 ZNF14 ZNF146 ZNF175 ZNF20 ZNF213 ZNF214 ZNF248 ZNF256 ZNF26 ZNF273 ZNF280D ZNF283 ZNF318 ZNF326 ZNF350 ZNF365 ZNF367 ZNF404 ZNF407 ZNF41 ZNF440 ZNF483 ZNF484 ZNF486 ZNF488 ZNF491 ZNF493 ZNF497 ZNF510 ZNF526 ZNF530 ZNF540 ZNF549 ZNF550 ZNF555 ZNF559-ZNF177 ZNF57 ZNF571 ZNF575 ZNF596 ZNF606 ZNF610 ZNF630 ZNF638 ZNF652 ZNF66 ZNF665 ZNF671 ZNF678 ZNF681 ZNF699 ZNF707 ZNF708 ZNF711 ZNF717 ZNF718 ZNF730 ZNF736 ZNF738 ZNF765 ZNF793 ZNF804A ZNF836 ZNF839 ZNF862 ZRANB3 ZSWIM4 ZSWIM6 ZYX

Column: 41467_2023_37437_MOESM11_ESM.xlsx-Oligodendrocytes_1_8-Unnamed_0
Caption: compared to all other cell states in the same cell type (Supplementary Datasets 7, **8**)  Supplementary Dataset 8
Genes (468): ABCA10 ABTB2 ACOT13 ACP6 ADAM10 ADAMTS4 ADIPOR2 ADNP2 ADORA1 ADSS2 AFG2A AGPAT3 AK9 ALG9 ALKBH5 ANAPC16 ANK2 ANKRD17 ANKRD49 ANKRD6 ANKZF1 ANLN AP1S3 APBB1 APC2 ARHGAP1 ARHGAP12 ARID4A ARID4B ARL4A ASNSD1 ASPA ASTN2 ASXL3 ATG4B ATOSB ATP6V0A1 ATP9A AUTS2 B2M B3GLCT BABAM2 BACH2 BANP BCAR1 BMPER BRD10 BRSK1 BTBD16 C16orf95 C1orf198 C6orf89 CA11 CA14 CA2 CADM2 CAMKMT CARNS1 CCDC82 CD200 CDC14B CDC42BPA CDH20 CDKL1 CDON CECR2 CEP120 CEP15 CEP97 CFTR CHD9 CHDH CHRNA6 CHRNA7 CLASP2 CLIC4 CLVS1 CNOT2 CNOT4 CNP CNTNAP2 COL25A1 COL4A5 COL6A1 COL9A3 COLEC12 CORO1C CPQ CRB2 CREB5 CREBBP CRYAB CYP20A1 CYP2E1 CYTH1 DACT3 DDX10 DENND5A DIXDC1 DNAJB1 DNM2 DOCK7 DRC8 DRD4 DUSP8 E2F4 EEIG1 EFL1 EHBP1 ELF1 ELOVL5 EMSY ENOSF1 ENPP2 EPC2 EPCAM ERBB4 ERCC6 EVI5 F3 FAAH FAM178B FAM234A FANCC FAXDC2 FBXO7 FGFR2 FKBP14 FNBP1 FOS FOXN3 FRMD4B FTH1 FXYD7 FYN GAB1 GABARAP GADD45G GALNS GARNL3 GAS7 GATM GCFC2 GDAP1 GDI1 GFOD2 GGT1 GIPC1 GLCE GNAI2 GOLPH3 GPD2 GPR17 GPR37L1 GRK5 GSTA4 GSTCD GTF2A2 GTF2E1 GTF2F2 H2AC6 H2BC11 H2BC18 H2BC21 HECTD2 HHAT HIVEP3 HK2 HLF HSD17B1 HSD17B6 HSP90AA1 HSPA1A HSPA1B HSPA8 HSPB1 HSPH1 IGF1R IL17RB IPCEF1 IQGAP1 ITCH ITFG1 ITGA2 ITPR1 JADE3 JAM3 JAZF1 JUN JUND KANSL1L KCNAB1 KCNH8 KCNIP1 KCNIP3 KCNK1 KCTD1 KDM3A KIAA0586 KIF13A KLF13 KLHL29 KLHL4 KLHL8 KRT10 KTN1 LCORL LDLRAD3 LDLRAD4 LEKR1 LGI3 LHFPL2 LHFPL6 LIMCH1 LINS1 LMTK1 LRCH3 LRIG3 LRRC8B LRRTM2 MAL MAP1LC3A MAPK8IP1 MARCKSL1 MCAM MCMDC2 MCPH1 MEIS2 MGA MGAT1 MGAT5 MIA3 MIPEP MOG MOSMO MPLKIP MRPS33 MRPS6 MSL2 MT-CO1 MT-CO3 MT-ND4 MTMR11 MTMR2 MXD1 MYO15B MYRIP NAALADL2 NCAM2 NCK1 NCOA5 NDFIP1 NDUFA12 NDUFAF4 NDUFB5 NECAB1 NFIA NFIX NIPBL NME6 NOM1 NR1D2 NRBP2 NRXN3 NSA2 NSMCE2 NTNG2 NUCKS1 NUPR1 ODC1 OLIG1 OPALIN ORC4 OSBPL11 OSBPL1A OSBPL9 OTUD7B P3H2 P4HA1 PAK1 PALM2AKAP2 PCBP4 PCCB PDE8A PDIA2 PEAK1 PEX5L PHAX PHF7 PKD2L2 PKP4 PLD5 PLEKHG3 PLLP PLP1 PMPCB PNISR PNRC1 POGZ POLE PPM1E PPP1R12B PPP2R2A PPP2R2B PRKCSH PRR18 PRUNE2 PTK2 PTPDC1 PTPRF PTRH2 PUM2 PVALEF R3HDM2 RAB29 RAB9A RABGEF1 RAD18 RALA RAP1GAP RAPGEF6 RASAL1 RASSF8 RBM23 RBM26 RBM48 RBPJ RCC1 RELA RERE RGS2 RIC8B RNF130 RNF6 RSU1 RTN1 RUFY2 SACS SCARB1 SCARB2 SCART1 SCD SEC14L5 SECISBP2L SEM1 SEMA3B SEMA4D SETD1A SETMAR SF3B1 SFT2D3 SGF29 SGK2 SGTA SH3GL3 SH3GLB2 SIAH2 SIK2 SIRAL1 SIRT4 SLC11A2 SLC2A8 SLC36A1 SLC41A1 SLC44A1 SLC4A8 SLC6A8 SMIM14 SMYD3 SNCA SNX1 SNX22 SOCS5 SON SOX6 SOX8 SPATA1 SPCS1 SPOP SPPL3 SRFBP1 SRP19 SRP54 SRRM2 SRSF6 SRSF7 SSH2 SSX2IP ST3GAL2 STARD13 STOX2 SUCLA2 SV2B SVEP1 SWT1 TAGLN TANC2 TAX1BP3 TBC1D13 TBC1D23 TBL1XR1 TCFL5 TERF2IP TFIP11 THEMIS THOC3 TIMM9 TJP1 TKFC TMEM108 TMEM123 TMEM132A TMEM164 TMEM179 TMOD1 TMPRSS5 TMTC3 TNXB TPPP3 TRA2B TRANK1 TRMT10C TRPC4AP TRPC5 TSPAN5 TTC1 TTC17 TTI2 TTLL3 TTPAL UBB UBC UBE2B UBE2H UBE3D UBR5 UCHL3 UMAD1 URI1 USP30 UVRAG VSIR VTA1 VTI1A WASHC5 WDFY2 XYLT1 YWHAG YWHAZ ZC4H2 ZDHHC9 ZEB2 ZHX3 ZNF124 ZNF202 ZNF248 ZNF280D ZNF33B ZNF347 ZNF354A ZNF365 ZNF415 ZNF577 ZNF701 ZNF81 ZNF830 ZSWIM6 ZSWIM9
